Paper: PMC12358618 (part 3 of 3)
Gene lists read by software from the paper's tables and supplementary files (Rummagene). Names were converted to human gene symbols, whatever the organism studied; row order is not kept.

Column: 41598_2025_15242_MOESM1_ESM.xlsx-MElightgreen-ensembl_gene_id
Genes (124): GAS2L1, A4GALT, ADAP1, SPTBN4, ZER1, ANKRD54, TNK2, DLGAP4, MRPL28, AIMP1, PDIA4, SIPA1L1, C4orf50, MMP16, GRIK5, GLYR1, NELFB, MAPKBP1, BTBD2, TCF20, WASHC4, NAGPA, UBXN6, ARID3A, WDR13, ATP13A2, SCMH1, SEMA6B, MAZ, TPM4, TRADD, RNF24, NKAP, UBN1, SRRM3, KLHL36, SLC22A9, CHRNA4, R3HDM4, AIDA, SLC66A2, MYPOP, ZFR2, ADRA2C, WIZ, SNPH, FKBP15, TMCO1, FAABTP, ZBTB7A, OLR1, KIFC2, FAM163B, AP2A1, SHANK1, ZBTB1, SLC27A5, MACROD2, B4GALNT4, ADAMTSL2, GALNT17, TESK1, PPP1R16A, GGT7, GIT1, ZMYM3, CHPF2, ELAPOR1, SYNPR, MNT, TBC1D13, PRDM15, DDA1, HSP90B1, PEX26, RTN4RL1, CR1L, POMZP3, LRSAM1, CPXM2, MDM2, GPR27, DEK, ZNF883, SLC7A4, FAM163A, RBMXL1, ITGA3, KANSL2, LTF, DVL1, EIF2AK2, GPR137, FKBP1A, SLC30A6, ADAMTS18, CD164, RPL5, CLUH, PITPNM1, CELF3, CCZ1, ABHD17B, TOP1MT, CETN3, DLGAP3, MFAP3, CCNY, ARHGAP10, MPG, RNF207, BBLN, RAPGEF1, RPL17, H2BC18, SDSL, CA4, NOC2L, KCNN1, ENPP4, ARHGAP35, TECPR1, ACOX1, PCGF5

Column: 41598_2025_15242_MOESM1_ESM.xlsx-MElightgreen-hgnc_symbol
Genes (126): SCMH1, TMCO1, SRRM3, DLGAP4, RTN4RL1, MACROD2, CPXM2, FKBP15, MNT, RPL17, ZER1, SHANK3, TECPR1, ATP13A2, GAS2L1, TESK1, SLC66A2, WDR13, MMP16, ARID3A, UBN1, RNF24, CCNY, CCZ1, MRPL28, ZBTB1, CELF3, GIT1, ACOX1, NAGPA, AP2A1, SLC7A4, RNF207, DLGAP3, SEMA6B, KCNN1, DEK, SDSL, H2BC18, ADAP1, MPG, BBLN, BTBD2, PCGF5, ARHGAP10, CHRNA4, ENPP4, PITPNM1, GGT7, PRDM15, CA4, SLC22A9, DVL1, DDA1, KRTAP5-5, ELAPOR1, ZNF883, EIF2AK2, ABHD17B, KANSL2, MAPKBP1, NKAP, C4orf50, LRSAM1, ZFR2, RAPGEF1, ADRA2C, ANKRD54, PEX26, TBC1D13, TOP1MT, ADAMTSL2, ZNF598, ADAMTS18, CLUH, NOC2L, GLYR1, GRIK5, GPR137, GPR27, FAM163A, FKBP1A, PPP1R16A, UBXN6, B4GALNT4, WASHC4, FAM163B, POMZP3, OLR1, PDIA4, CR1L, CD164, TPM4, SYNPR, AIMP1, SNPH, CETN3, RBMXL1, GALNT17, HSP90B1, ARHGAP35, FAABTP, TCF20, ZMYM3, SHANK1, KLHL36, LTF, SLC27A5, R3HDM4, MYPOP, MAZ, NELFB, TRADD, TNK2, KIFC2, MDM2, ITGA3, MFAP3, SIPA1L1, CHPF2, WIZ, RPL5, SLC30A6, ZBTB7A, SPTBN4, AIDA

Column: 41598_2025_15242_MOESM1_ESM.xlsx-MEtan-ensembl_gene_id
Genes (243): DNAAF2, TREML1, CENPA, POU1F1, EGFL6, F2RL2, FOXA1, PRR15L, OR6K3, CRY1, GLT6D1, GBX1, OR51E2, TXNRD1, OR5AN1, LRRC14B, TNFRSF17, CWH43, DMRTA2, DAGLA, APOC3, PSG3, LYZL4, FAM81B, TMEM26, MS4A15, GAPDHS, CSNK1A1L, STOML3, COL4A3, OR6C4, PAPOLB, DPH5, C9orf152, PRND, ATF6B, CDH17, A4GALT, PUSL1, ABHD10, CSF2, RBMXL3, INSL4, LECT2, PPP1R42, OR6B2, CAPN11, TAAR6, APCDD1L, PDE6A, KIF18A, TAAR1, DNASE2B, CD226, SPINK6, UGT2B4, CCDC137, CDX2, GLYATL1, TSPAN12, ZSWIM2, CLDN8, PRR35, ZNF22, CCNT1, CD40LG, RBMXL2, OCSTAMP, SERPINB12, UBQLNL, RBPMS2, NEUROD1, OR6C75, ACE2, TLR10, DEPDC1B, OR5B2, C1orf105, HOXB8, LAD1, GOLGA6C, LRRC15, SLC2A7, RGS11, MYOC, FRS3, SLC13A1, DEUP1, FST, IKZF4, KLHL40, SOST, MYL1, C7orf33, IL2, APOH, ZSCAN5B, GPR87, WDR72, CRISPLD1, CLN5, OR6S1, CHRNA9, HS3ST3A1, ENPEP, TFAP2B, PKN3, FAP, MYH1, ZNF845, KIF2B, CAPNS2, TSHR, PCSK9, IL3, CMKLR2, GTF2E2, LALBA, ERP27, PPIL6, CCR9, OR13C8, GLI1, ZNF426, OR6C3, IL40, CLIC5, ANGPTL7, PKDREJ, PHLDB3, LCA5L, NUSAP1, CEP126, ZNF730, PROX2, ASZ1, ADGRF5, ZNF181, OR11L1, PAX7, LAX1, SLC6A14, SPACA7, INSL6, CBLN3, CLDN18, G6PC1, HAND2, PCLAF, SET, VIL1, KRT77, ZIM3, OR4C16, ZSWIM9, OR6A2, DCTN1, TMEM33, EPPIN, SLC28A3, ASB9, ADAD1, SPMIP4, FUT2, LEP, ATP5F1E, MS4A12, IL4, EFCAB9, AGTR2, SPATA16, DMP1, RP2, MS4A10, TMSB15A, NLRP13, PAQR7, SLC7A5, IL36RN, HSFX3, SCUBE3, ABCC11, PDILT, CARD18, APOBEC3H, CELA1, MAGEA11, CLNK, DMRTC2, CEMP1, SLCO1B1, IL22RA1, ZNF708, IQCC, ADAMTS5, PTPN21, HIPK3, ERN2, CRIM1, C20orf202, GATA6, BPIFA3, UBASH3B, CRYGB, BPIFB1, NEURL3, BRCA2, WDR88, FASLG, OR5AK2, CREB1, FLYWCH2, IL2RB, GATA3, MACC1, LMNTD1, IL25, ATP8B4, CLEC6A, PLCZ1, G6PC2, SCML2, KRT38, DNAAF6, MROH9, DYDC1, ERICH6B, SLCO6A1, MMP23B, AFM, DYNAP, SPMIP11, TAAR9, COL11A1, GNGT1, TMEM213, SELL, HSF5, KISS1R, DPPA4, ANHX, NR1I2, XCL1

Column: 41598_2025_15242_MOESM1_ESM.xlsx-MEtan-hgnc_symbol
Genes (260): LRRC15, KRTAP17-1, PTPN21, ACE2, PDE6A, TLR10, KRT38, OR8K3, TAAR6, OR5AK2, CELA1, IL22RA1, TFAP2B, OR6A2, MS4A10, RBMXL3, ATP5F1E, ADAD1, LRRC14B, CEMP1, CLEC6A, GPR87, EGFL6, HAND2, TMEM33, OR6B2, MS4A12, FLYWCH2, PCSK9, PRR15L, ASB9, GBX1, TSPAN12, G6PC2, CENPA, ENPEP, COL4A3, AFM, FAP, ATF6B, COL11A1, OR6K3, OR51E2, DPPA4, PAQR7, APOBEC3H, IL40, APOH, FASLG, LYZL4, ZNF730, PKN3, GATA6, DNAAF6, DNAAF2, ZSCAN5B, IKZF4, OR5AN1, DYDC1, CREB1, CCR9, LECT2, CCL18, CCDC137, AGTR2, KRT77, TNFRSF17, MROH9, GLI1, TMEM26, LAX1, STOML3, ASZ1, OR4C16, KLHL40, WDR72, CCNT1, CRIM1, TREML1, DCTN1, OR5M8, FAM81B, OCSTAMP, TMSB15A, C9orf152, BRCA2, OR6C75, DEUP1, IL3, TGM4, GATA3, PRND, PDILT, IL2, DNASE2B, CHRNA9, FST, BCL2L14, ZNF181, IL4, ERP27, ANHX, PRR35, SLCO1B1, UBQLNL, CLNK, ANGPTL7, CDH17, TAAR1, OR13C8, SET, EFCAB9, GAPDHS, PHLDB3, SCML2, OR5B2, F2RL2, GLT6D1, MACC1, SERPINB12, PUSL1, APOC3, GTF2E2, UGT2B4, KRTAP1-1, SPACA7, CRY1, MYH1, WDR88, CAPNS2, DMP1, DPH5, KRTAP9-3, HSFX3, TXNRD1, OR4K15, IL36RN, G6PC1, KISS1R, IL2RB, SPMIP4, PPP1R42, SCUBE3, MAGEA11, LMNTD1, ZNF426, IQCC, CAPN11, GLYATL1, C7orf33, SPMIP11, C1orf105, TMEM213, GNGT1, CD40LG, CRYGB, CLDN8, CSNK1A1L, PLCZ1, CLIC5, OR6C3, NLRP13, SLC2A7, ERICH6B, PAX7, CMKLR2, AADACL2, CLN5, PCDHA1, FRS3, NUSAP1, OR11L1, PSG3, HOXB8, HS3ST3A1, CARD18, CDX2, ZNF845, POU1F1, FUT2, ADGRF5, LALBA, SPATA16, CBLN3, CSF2, MYL1, INSL6, SLC28A3, NEURL3, C20orf202, ADAMTS5, NEUROD1, CLDN18, PKDREJ, DYNAP, PCLAF, VIL1, FOXA1, LAD1, OR2W1, ZSWIM9, APCDD1L, AGBL2, NR1I2, SPINK6, TAAR9, RP2, ZIM3, KIF2B, ABCC11, INSL4, DMRTA2, BPIFA3, OR6S1, ABHD10, LEP, MS4A15, ZNF708, SOST, ZNF22, SLCO6A1, PPIL6, CEP126, PAPOLB, ADAM18, UBASH3B, MYOC, XCL1, OR6C4, HTN3, GOLGA6C, BPIFB1, CRISPLD1, RGS11, CD226, EPPIN, IL25, KRT37, HSF5, SLC6A14, PROX2, ZSWIM2, DMRTC2, VN1R3, SLC13A1, HIPK3, MMP23B, LCA5L, ATP8B4, TSHR, RBPMS2, DEPDC1B, RBMXL2, DAGLA, SELL, ERN2, KIF18A, CWH43, SLC7A5, CCL23

Column: 41598_2025_15242_MOESM1_ESM.xlsx-MEpink-ensembl_gene_id
Genes (306): KRT6B, MEOX2, FBXO5, FSAF1, GLI3, OR56A3, C18orf63, ZNF234, PIK3CA, MMP20, AKAIN1, MPP7, STARD6, WFDC11, TTC6, PPIB, ABCA13, TAS2R3, NSD3, HOATZ, TCEA2, BPI, NFE2L2, TRIM45, PDX1, RUFY3, TPRG1, NABP2, PELI1, ZNF837, SKIDA1, OR4S2, MAGEA9, RALGAPA2, SMR3B, TRIM68, FYB2, RRM2, HOXD13, BARX1, TBX20, OR4M1, SLC4A7, GSG1L2, MSTN, TCTN3, GORAB, ZBTB26, C1QTNF12, OVCH1, FAM9B, TMEM45A, ZSCAN25, OR11H12, OSR1, CLRN3, SLC17A1, RACGAP1, IL5RA, OR51B2, TAS2R1, MSMB, ODF1, UGT2A2, ZNF431, LEF1, PEAR1, FOXE1, TAS2R4, MBD3L2, LTA, KAZALD1, TMEM154, DDIT4L, TMEM255A, GBP7, CRYGS, MMP3, CBLC, HRNR, OR6C68, TCF24, UCP1, CFAP68, PXT1, ZNF648, PRAMEF19, FBXO40, OR10X1, IRF4, OR6C70, PIERCE1, INSYN2B, EP300, PRSS27, ADCY10, SRL, PUS7L, CPLX4, APOA4, PLEK2, TXNDC8, TUBB4A, DAZ1, AICDA, LCE5A, ANGPTL5, SEM1, ATP13A5, SLC26A7, HSD17B13, ZNF43, MGAM2, LLGL1, CLHC1, ARSJ, CSDE1, ORAI2, HOXA13, TERB1, TNFRSF13B, SPMIP10, KRT2, FRMD7, RADX, IGFBP1, REN, RGPD6, FGF2, AURKA, RBP2, SPOP, TNFSF18, ZSCAN22, NOTUM, ENPP7, CIMIP4, NPAP1, NR4A1, GNAT3, OR8D4, MRI1, KBTBD12, CYP1A2, IDO2, CD109, FBP1, SLCO2A1, ADH1B, CFAP96, CORIN, DEFB127, KLB, LY75, TM4SF20, SCN11A, ZFHX3, DMRTB1, SCGB2A2, ACTRT1, FBXO32, RBM46, ZNF568, KRTAP22-1, E2F8, MYH6, IRAK2, TRIM64, HOXC10, KCNE3, RYR3, MYLK3, ESM1, OR10G7, PDHA2, RPGRIP1, ZNF467, OR10Q1, PLA2G2D, DPYS, IFNA8, CT45A1, GGPS1, TSPAN19, C16orf86, OR2G3, POLR1A, MIPEP, CYYR1, ZNF454, APLF, C5orf46, C1orf116, MS4A4E, SMURF1, IFNA10, IL22, OR12D2, RP1, CD1E, FOXI1, OTX2, MUC13, VARS2, MRPL48, OTOL1, TMEM260, SLFN12, NXPH4, MRPL52, C3orf49, IFNB1, PKP2, XKR3, NCOR1, GANC, LRRC74A, PRR23A, TSPEAR, DND1, UGT2A3, ZNF549, CAPN8, HOXB13, ZNF16, RNF128, PGGT1B, RHD, APBA3, CDC50B, CYP8B1, FBN1, TRIM60, CFL2, GNAZ, GUCY2F, TRIML1, IFNA16, RBM24, OR2A14, TMEM31, FAM110A, RNASE9, RFPL4B, MS4A6E, ADGRF1, ANKRD55, IRF2BP2, NKX2-6, AIPL1, GPR141, OR10R2, CCER1, PFAS, CCL22, ERCC1, SDC2, ZNF475, RNF17, CIMAP1C, PRDM12, KRT72, SGO2, RSRC2, TDRD7, STRA8, TMEM129, AREG, NMU, CD96, NMS, METTL4, TMC5, C11orf16, MYF6, CENPK, CXCL13, UNC45B, GRK4, BNC1, PAN2, CNGB3, PPDPFL, SLC16A5, ASB4, PBX4, ZMAT5, SORD, MED29, PRL, UBTF, TXNL4B, ZNF844, EREG, TBX4, ZNF878, SPANXN1, GRK7, CBY2, CCDC68, TEX55, ARL13A, MDFIC, FANCD2, RGL4, ITGAD

Column: 41598_2025_15242_MOESM1_ESM.xlsx-MEpink-hgnc_symbol
Genes (323): DPYS, FSAF1, AREG, EPHA1, OR56A3, ADCY10, EREG, HOATZ, DMRTB1, TRIM60, RNASE9, GRK4, SLC26A7, CD1E, APOA4, SCGB2A2, KCNE3, LLGL1, BARX1, MBD3L2, AICDA, MYH6, PBX4, ACTRT1, GPR141, RSRC2, ZNF878, CFAP68, NMU, VARS2, MYLK3, TBX20, NDUFB10, IGFBP1, KRT72, PPDPFL, PFAS, TPRG1, TAS2R4, OR2A14, C16orf86, DDIT4L, TRIM45, TEX55, ZNF844, TRIM68, RNF17, KRT2, ASB4, PRR23A, LY75, TAS2R1, CD109, MRPL48, RFPL4B, RALGAPA2, MEOX2, PRDM12, NSD3, ZNF431, UGT2A2, MGAM2, RHD, MRPL52, NOTUM, MIPEP, ODF1, ABCA13, AKAIN1, TSPEAR, RRM2, IFNA16, C1orf116, TTC6, C5orf46, CIMIP4, ZBTB26, DND1, OTOL1, OR2G3, RBM24, GNAT3, CDC50B, SDC2, HNRNPCL1, FBP1, CBLC, OTX2, CBY2, PUS7L, SMR3B, HOXA13, CSDE1, CDHR5, DEFB127, TNFSF18, ITGAD, PRDM9, FBXO5, OR2B3, TDRD7, ESM1, OR10X1, POLR1A, KAZALD1, FYB2, IL5RA, NR4A1, IFNA10, FOXE1, NFE2L2, INSYN2B, SCN11A, ORAI2, SLC25A24, SGO2, CCL22, ZNF467, OR6C68, SRL, METTL4, TUBB4A, CFL2, ZNF16, SPANXN1, MPP7, NPAP1, CENPK, ARL13A, TMEM129, LEF1, ARSJ, CAPN8, ZNF837, PRAMEF19, LRRC74A, CLHC1, FAM110A, CT45A1, ZNF311, NCOR1, CIMAP1C, FBXO32, PKP2, ADH1B, STRA8, TMEM45A, DAZ1, FOXI1, SLC4A7, ZSCAN25, CXCL13, CFAP96, TNFRSF13B, MMP20, FANCD2, ADGRF1, TCF24, TMEM31, PDHA2, OR2G6, OR4M1, SLCO2A1, PDX1, TMEM154, CYP1A2, PRSS27, SLC16A5, UGT2A3, NMS, GRK7, MSTN, RGL4, UBTF, XKR3, CRYGS, OVCH1, AIPL1, FBXO40, OR6C70, E2F8, IRF4, KRTAP22-1, MS4A4E, TMC5, OR10R2, C11orf16, ZNF568, PLA2G2D, PADI1, RBM46, HSD17B13, FAN1, MDFIC, PLEK2, FRMD7, PAN2, CLRN3, FGF2, OR12D2, MRI1, GBP7, NLRP10, RBP2, MYF6, MAGEA9, TMEM260, STARD6, MMP3, HOXC10, PRL, PPIB, GORAB, ZFHX3, NXPH4, MED29, IFNA8, TM4SF20, TCTN3, CFD, CCER1, OR4S2, PEAR1, UCP1, MUC13, ZNF43, LCE5A, RACGAP1, RNF128, CYYR1, ZNF475, SLFN12, KBTBD12, CCDC68, APBA3, ATP13A5, ZSCAN22, LTA, TXNDC8, EP300, HRNR, RGPD6, RPGRIP1, TCEA2, TRIML1, TAS2R3, ERCC1, OSR1, SPMIP10, OR10Q1, ENPP7, ZNF549, C18orf63, C3orf49, ZMAT5, CFHR5, PIK3CA, CPLX4, MS4A6E, CNGB3, PELI1, GSG1L2, KLB, APLF, CYP8B1, HOXB13, RUFY3, TBX4, MSMB, NABP2, TSPAN19, TERB1, FBN1, IFNB1, REN, TRIM64, PXT1, BPI, SORD, RYR3, GUCY2F, SPOP, PGGT1B, UNC45B, SMURF1, ANKRD55, GNAZ, TXNL4B, PIERCE1, KCNQ1, CORIN, NKX2-6, IL22, KRT6B, AURKA, SEM1, OR8D4, TMEM255A, IRAK2, GLI3, OR11H12, WFDC11, SKIDA1, TAS2R42, OR51B2, ANGPTL5, ZNF454, ZNF234, HOXD13, RP1, BNC1, TAS2R41, IRF2BP2, C1QTNF12, SLC17A1, GANC, IDO2, RADX, CD96, GGPS1, ZNF648, FAM9B, OR10G7

Column: 41598_2025_15242_MOESM1_ESM.xlsx-MEcyan-ensembl_gene_id
Genes (240): PLSCR4, IMPDH1, XPNPEP3, LRTOMT, ANGPTL1, RIMKLB, FABP7, ARL6IP6, ZFYVE21, FBXO36, FUBP3, NLGN3, BNIP2, SELENBP1, PYGM, LDHD, ELP4, NKAIN3, NFIA, POLR2G, HPDL, SOX2, TLR4, NPAS3, GATM, THBS4, SAR1B, PCDHGC3, ERBIN, TSPAN6, GASK1B, YES1, IDH2, SLC15A2, SLC40A1, GPM6B, IL6ST, SUCLG2, HEPACAM, BMPR1B, PTN, GLUL, MEGF10, ALDH9A1, IL33, ITGAV, ID4, IQUB, WLS, ARHGAP31, MLLT1, ACSS3, GPR37L1, S100PBP, CRB1, PDIA5, EDNRB, AGT, GLUD2, IL17D, CACHD1, ACAA2, SLCO1C1, KCNJ16, MAPK13, BBS2, VSTM4, POFUT3, TRPS1, CDH20, SPON1, TRIL, TMBIM6, FOXO1, DOCK7, HSDL2, CDC42EP4, GPC5, CAPN2, H4C2, TMEM123, MTARC2, SMOX, TCEA1, DPY19L4, ZNF423, SLC25A33, STOM, RAB31, REST, GRIN2C, TP53BP2, STYX, PTPRZ1, FMNL2, SS18, ADD3, OAF, HADHB, PHKA1, CPNE3, ACY1, JADE2, FYN, ATP1B2, PYGO1, GFOD2, ARHGEF26, ASGR1, FREM2, MGST1, KAT2B, HTRA1, PRSS35, EFEMP1, CC2D2B, GNA13, CHST7, AKR7A2, TRAM1, HSD17B6, LGR4, SLC7A11, FAT1, PTCH1, MRO, P2RY1, YAP1, IL17RB, POU2AF3, FGFR3, GPT2, ALDH6A1, STOX1, EPHX2, PON2, S100A13, LRRC8A, PPP1R3C, ADHFE1, RNF43, PPP2R5A, ACSBG1, TMT1A, DHTKD1, SLC44A2, TBC1D10A, NXT2, NR2E1, SLC1A4, PRDX6, ANTXR1, ARAF, ALDH2, ATP13A4, GJA1, HEPN1, GPR137B, RANBP3L, CLDN10, TMEM47, GPR143, GRAMD1C, SOX9, EMX2, ATP1A2, IQCK, PSAT1, HEATR5A, PLPP3, ITGB8, SLC1A3, SSPN, SLC1A2, SGPL1, RIDA, LIX1, AQP4, MYOZ1, BROX, SDC4, MLC1, RECQL4, TIMP3, CRYL1, PGM1, PRELID3B, NDP, CBR1, GINM1, LRRC3B, PTAR1, EZR, KANK1, PREX2, LHFPL1, LHX2, H4C11, BMP7, ALDH7A1, DPY19L3, SREBF1, GOLGA7B, TOB1, NTSR2, RHOBTB3, SRI, PIGV, PON3, SLC39A12, RGS20, ZNRF3, FADS1, KDM1B, NHERF1, THSD1, NT5E, ROBO1, S1PR1, GJB6, PAMR1, NHSL1, GLUD1, APCDD1, WFS1, FBXO8, GABRG1, ERF, LIX1L, COMP, EXOSC8, LIFR, PHF21B, AK4, ZNF608, SLC4A4, ETFA, BTBD17, ANXA4, SPX

Column: 41598_2025_15242_MOESM1_ESM.xlsx-MEcyan-hgnc_symbol
Genes (241): FGFR3, PON2, NPAS3, PTAR1, RIMKLB, ZNRF3, PTPRZ1, BNIP2, PLPP3, PYGO1, KANK1, ZNF608, PDIA5, ARL6IP6, AK4, NXT2, PREX2, SLC1A3, GPR143, FYN, SPX, ALDH7A1, ALDH6A1, ACAA2, RAB31, HADHB, IL33, LHX2, ID4, SREBF1, ALDH9A1, SLCO1C1, PHF21B, SLC25A33, CC2D2B, YAP1, GLUD1, MLLT1, NT5E, IDH2, LRRC8A, ITGB8, ADD3, PHKA1, ASGR1, MGST1, ZFYVE21, KCNJ16, LDHD, CDC42EP4, ANTXR1, AKR7A2, CDH20, MEGF10, FABP7, PSAT1, DPY19L3, GPC5, ATP13A4, SLC39A12, TMEM123, LIX1L, SRI, NFIA, HEPACAM, TLR4, GPR137B, YES1, ERF, KDM1B, PTN, PCDHGC3, SDC4, P2RY1, NLGN3, ANGPTL1, TSPAN6, SLC1A2, LIFR, SLC4A4, SOX2, IL6ST, GFOD2, SLC15A2, CRB1, GRAMD1C, IL17RB, FBXO8, GINM1, TMT1A, SPON1, TRAM1, ACSS3, BMP7, GLUD2, GPM6B, WFS1, STOM, FBXO36, POLR2G, STOX1, GNA13, SLC7A11, TOB1, DHTKD1, BBS2, ETFA, PPP2R5A, ARHGEF26, CACHD1, PAMR1, CAPN2, HPDL, RNF43, GRIN2C, EXOSC8, BMPR1B, S1PR1, ELP4, EZR, RECQL4, CHST7, ALDH2, TTYH1, VSTM4, DOCK7, TP53BP2, BROX, PON3, CPNE3, TIMP3, TCEA1, KAT2B, SOX9, NKAIN3, PGM1, SELENBP1, PRSS35, S100PBP, IQCK, THBS4, SS18, HEPN1, APCDD1, FOXO1, HTRA1, PRELID3B, PTCH1, GLUL, GOLGA7B, FMNL2, SAR1B, FAT1, MYOZ1, CBR1, DPY19L4, ATP1B2, STYX, HEATR5A, PIGV, S100A13, HSDL2, NDP, FREM2, PLSCR4, ERBIN, HSD17B6, GABRG1, ARHGAP31, SLC44A2, PYGM, GASK1B, LRTOMT, EPHX2, IQUB, NHERF1, GJA1, FUBP3, CLDN10, RANBP3L, SLC40A1, LHFPL1, ANXA4, WLS, GPT2, THSD1, RHOBTB3, SLC1A4, GPR37L1, JADE2, H4C11, BTBD17, SMOX, LGR4, ATP1A2, NTSR2, POU2AF3, ZNF423, POFUT3, SGPL1, EFEMP1, GATM, TBC1D10A, ROBO1, AGT, ACSBG1, H4C2, ARAF, MAPK13, EMX2, ITGAV, IMPDH1, FADS1, MTARC2, REST, TRPS1, TRIL, RIDA, TMBIM6, MLC1, SSPN, COMP, TMEM47, RGS20, CRYL1, NR2E1, OAF, IL17D, ACY1, SUCLG2, PPP1R3C, EDNRB, GJB6, NHSL1, AQP4, PRDX6, MRO, XPNPEP3, LIX1, LRRC3B, ADHFE1
